Paper: PMC7109689
Source: Rummagene, which extracts columns of genes from supplementary tables. Genes are given as human symbols even where the study used another organism, and not in the table's order.

Column: gmu133.nxml--Target_molecules
Genes (10): DDX41, IFIH1, IKBKG, IRF3, MAVS, RIGI, STING1, TICAM1, TRAF3, TRAF6
